Paper: PMC5815581
Gene lists read by software from the paper's tables and supplementary files (Rummagene). Names were converted to human gene symbols, whatever the organism studied; row order is not kept.

Column: pone.0192611.s007.xlsx-tableSX-Unnamed_1; pone.0192611.s001.xlsx-PCntAApos-S1_Table_Target_regions_in_pancreatic-cancer_related_genes
Caption: paper and its Supporting Information files. The data of all variants are supplied in **S7 Table**  The comprehensive list of all variants.(XLSX)  Click here for additional data file
Genes (8): CDKN2A, CTNNB1, GNAS, HRAS, KRAS, NRAS, SMAD4, TP53

Column: pone.0192611.s007.xlsx-tableSXX-Unnamed_1; pone.0192611.s004.xlsx-Sheet1-Unnamed_1
Caption: paper and its Supporting Information files. The data of all variants are supplied in **S7 Table**  The comprehensive list of all variants.(XLSX)  Click here for additional data file
Genes (5): CDKN2A, HRAS, KRAS, SMAD4, TP53

Column: pone.0192611.s003.xlsx-Suppl_Table_3-Unnamed_1
Caption: top-half of Table 1. In the samples from healthy individuals, 12 variants were detected (**S3 Table**)  Variants identified in samples from healthy individuals.(XLSX)  Click here for additional data file
Genes (5): CDKN2A, GNAS, HRAS, SMAD4, TP53
